Gene lists read by software from the paper's tables and supplementary files (Rummagene). Names were converted to human gene symbols, whatever the organism studied; row order is not kept.

Genes (15): ASF1A, B4GALT1, CCL25, CTSH, GCA, IL27RA, IL7R, INHBC, IRF3, MST1, NPPB, PRSS8, RHOC, SIRPG, TNFSF15
Column: 439_2023_Article_2627.nxml-Table_1-Gene

Genes (96): A4GALT, ADGRG1, AGER, AGRP, AHCYL1, AIF1, ANXA2, APOM, ARHGAP45, ASF1A, ASPN, ATF6B, B3GAT3, B4GALT1, BTN3A3, C2, C7, CACYBP, CCL25, CD86, CDHR5, CFB, COL11A2, CRTAM, CSK, CTRB1, CTRB2, CTSB, CTSH, DAPP1, EGF, ERAP1, ERBB3, FCGR2A, FCGR2B, FCGR3A, FCGR3B, FCRL3, GCA, GDI2, GSTM1, HAVCR2, HIBCH, HLA-DQA2, HSPA1A, HTATIP2, ICAM1, ICAM5, IGFBP7, IL15RA, IL16, IL18R1, IL23R, IL27RA, IL2RB, IL7R, INHBC, IRF3, LCT, LRP8, MANEA, MICA, MICB, MST1, MTAP, MXRA8, NCR3, NPPB, PDHX, PIGR, PNLIPRP2, PRSS8, PSMB4, PSMD9, RHOC, RNASE1, RNASET2, SAT2, SHBG, SIGLEC5, SIRPG, STAT3, SWAP70, TAPBP, TAPBPL, TCN1, TIMP4, TLL1, TLR3, TNFRSF1A, TNFRSF1B, TNFSF15, TNFSF8, TNXB, WARS1, YWHAB
Column: 439_2023_2627_MOESM1_ESM.xlsx-S2-PWAS-Unnamed_2; 439_2023_2627_MOESM1_ESM.xlsx-S3-bivariate_all_genes-Unnamed_1

Genes (81): ACAP1, ADH5, APIP, ATP6V0D1, BCAR1, BTN3A2, C1QTNF6, C2, C4A, CENPU, CEP85L, CERS4, CTSH, CYP21A2, CZIB, DDAH2, DYNLT5, FBH1, FBXO2, FBXO6, FCER1G, FCGR2B, FCRL3, FHIP2A, FKBPL, FNDC9, GDI2, GSTM1, GTF2A2, HLA-DOA, HLA-DQA1, HLA-DQA2, HLA-DQB1, HLA-DQB2, HLA-DRB5, HTATIP2, ICAM5, KAT8, KIAA0040, LNPEP, LY6G5B, MANEA, MESD, MICB, MIDN, MPI, MS4A6A, MTAP, NFX1, NTN5, PARP9, POGZ, PPT2, PRRC2A, PSMD9, PTBP3, RAC2, RHOA, RNASE6, RNASET2, RPS26, RSPRY1, RUNDC3A, SBF2, SEMA4D, SIRPD, SLC25A29, SLC40A1, SRP72, ST7L, TAMM41, TAP2, TAPBPL, TCF19, TMEM167B, TMEM80, TNFRSF18, UBASH3B, ZNF175, ZNF335, ZRANB3
Column: 439_2023_2627_MOESM1_ESM.xlsx-S3-bivariate_all_genes-Unnamed_3

Genes (38): A4GALT, C2, CACYBP, COL11A2, CTSB, CTSH, DAPP1, ERAP1, FCGR2B, FCRL3, GDI2, GSTM1, HAVCR2, HIBCH, HLA-DQA2, HTATIP2, ICAM1, ICAM5, IGFBP7, IL15RA, IL18R1, IL27RA, MANEA, MICA, MICB, MTAP, NCR3, PDHX, PSMD9, RNASET2, SAT2, SIGLEC5, SIRPG, TAPBPL, TNFSF15, TNFSF8, WARS1, YWHAB
Column: 439_2023_2627_MOESM1_ESM.xlsx-S4-bivariate_same_genes-Unnamed_1; 439_2023_2627_MOESM1_ESM.xlsx-S4-bivariate_same_genes-Unnamed_3

Genes (95): A4GALT, ADGRG1, AGER, AGRP, AHCYL1, AIF1, ANXA2, APOM, ARHGAP45, ASF1A, ASPN, ATF6B, B3GAT3, B4GALT1, BTN3A3, C2, C7, CACYBP, CCL25, CDHR5, CFB, COL11A2, CRTAM, CSK, CTRB1, CTRB2, CTSB, CTSH, DAPP1, EGF, ERAP1, ERBB3, FCGR2A, FCGR2B, FCGR3A, FCGR3B, FCRL3, GCA, GDI2, GSTM1, HAVCR2, HIBCH, HLA-DQA2, HSPA1A, HTATIP2, ICAM1, ICAM5, IGFBP7, IL15RA, IL16, IL18R1, IL23R, IL27RA, IL2RB, IL7R, INHBC, IRF3, LCT, LRP8, MANEA, MICA, MICB, MST1, MTAP, MXRA8, NCR3, NPPB, PDHX, PIGR, PNLIPRP2, PRSS8, PSMB4, PSMD9, RHOC, RNASE1, RNASET2, SAT2, SHBG, SIGLEC5, SIRPG, STAT3, SWAP70, TAPBP, TAPBPL, TCN1, TIMP4, TLL1, TLR3, TNFRSF1A, TNFRSF1B, TNFSF15, TNFSF8, TNXB, WARS1, YWHAB
Column: 439_2023_2627_MOESM1_ESM.xlsx-S7-steiger-Unnamed_2; 439_2023_2627_MOESM1_ESM.xlsx-S8-IVW-Unnamed_2; 439_2023_2627_MOESM1_ESM.xlsx-S9-EGGER-Unnamed_2; 439_2023_2627_MOESM1_ESM.xlsx-S10-median-Unnamed_2

Genes (80): A4GALT, AGER, AGRP, AHCYL1, AIF1, ANXA2, APOM, ARHGAP45, ASPN, ATF6B, B3GAT3, B4GALT1, BTN3A3, C2, C7, CACYBP, CCL25, CFB, COL11A2, CRTAM, CSK, CTRB1, CTRB2, CTSB, CTSH, DAPP1, EGF, ERAP1, FCGR2A, FCGR2B, FCGR3A, FCGR3B, FCRL3, GCA, GDI2, GSTM1, HAVCR2, HIBCH, HLA-DQA2, ICAM1, ICAM5, IGFBP7, IL15RA, IL16, IL18R1, IL27RA, IRF3, LCT, LRP8, MANEA, MICA, MICB, MST1, NCR3, NPPB, PDHX, PNLIPRP2, PSMB4, PSMD9, RHOC, RNASE1, RNASET2, SAT2, SHBG, SIGLEC5, SIRPG, STAT3, SWAP70, TAPBP, TAPBPL, TCN1, TIMP4, TLL1, TLR3, TNFRSF1B, TNFSF15, TNFSF8, TNXB, WARS1, YWHAB
Column: 439_2023_2627_MOESM1_ESM.xlsx-S11-heterogeneity-Unnamed_2

Genes (71): ADGRG1, AGER, AGRP, ANXA2, ASF1A, ASPN, ATF6B, B3GAT3, B4GALT1, C2, C7, CACYBP, CCL25, CRTAM, CSK, CTSB, CTSH, DAPP1, ERAP1, ERBB3, FCGR2A, FCGR3A, FCGR3B, GCA, GSTM1, HAVCR2, HIBCH, HLA-DQA2, HSPA1A, HTATIP2, ICAM1, ICAM5, IGFBP7, IL15RA, IL18R1, IL23R, IL27RA, IL2RB, IL7R, INHBC, IRF3, LRP8, MANEA, MICB, MST1, MTAP, MXRA8, NPPB, PDHX, PIGR, PRSS8, PSMB4, PSMD9, RHOC, RNASE1, SAT2, SHBG, SIGLEC5, SIRPG, STAT3, TAPBPL, TCN1, TIMP4, TLR3, TNFRSF1A, TNFRSF1B, TNFSF15, TNFSF8, TNXB, WARS1, YWHAB
Column: 439_2023_2627_MOESM1_ESM.xlsx-S12-MR_summary-Unnamed_2

Genes (19): ASF1A, B4GALT1, CCL25, CTSH, FCGR2A, GCA, IL23R, IL27RA, IL7R, INHBC, IRF3, MST1, NPPB, PRSS8, RHOC, SIRPG, TCN1, TLR3, TNFSF15
Column: 439_2023_2627_MOESM1_ESM.xlsx-S13-coloc-Unnamed_2

Genes (17): ASF1A, B4GALT1, CCL25, CTSH, FCGR2A, IL23R, IL27RA, IL7R, INHBC, IRF3, MST1, NPPB, PRSS8, SIRPG, TCN1, TLR3, TNFSF15
Column: 439_2023_2627_MOESM1_ESM.xlsx-S15-druggability-Table_S15_Druggability_of_20_significant_proteins_identified_from_the_comprehensive_analysis

Paper: PMC11485194
